Paper: PMC5972806
Source: Rummagene, which extracts columns of genes from supplementary tables. Genes are given as human symbols even where the study used another organism, and not in the table's order.

Column: kchl-12-01-1457897.nxml--Gene
Caption: D2 subfamily receptors, G protein subunits and Cav2 channels were retrieved from UniProt [91] (**Table 1**)  Accession numbers of proteins used to construct profile HMM and sequence alignmentsCav2.1Cav2.2DRD2DRD3DRD4GNAOGNAI1GNAI2GNAI3Gβ1Gγ2
Genes (8): DRD2, GNAI3, DRD3, GNAO1, CACNA1B, DRD4, GNAI2, GNAI1
